Paper: PMC9081267
Source: Rummagene, which extracts columns of genes from supplementary tables. Genes are given as human symbols even where the study used another organism, and not in the table's order.

Column: NIHMS1787854-supplement-Source_Data_Fig_2.xlsx-Fig2c_and_d-EntrezGeneSymbol
Genes (1219): PDE11A, F7, WNT7A, LIN7B, FETUB, SNX4, SELL, BMX, ENG, HNRNPK, IL15RA, PSMA6, SNRPF, EFNB1, NOTCH2, CD84, PDE9A, CTSS, CCL14, GRN, DKK4, CAMK1D, FLT3LG, MAPK1, CFD, IL1R2, EFNA3, PLG, GDF15, GP1BA, FCGR1A, CTF1, DDR2, CCL17, IL10, TPO, CD80, DNAJC19, PGM1, ENTPD1, NBL1, CSF3R, IL36R, CST4, PDE5A, ADAMTS1, HNRNPAB, TNFRSF11A, SIRT2, NOTCH1, SRC, SERPINA10, FGF18, DPP7, IGFBP3, CD4, FGF10, FGFR3, LILRB1, SCARF2, SERPINE2, BMP10, DYNLRB1, TP53, CCL26, PLA2G10, RPS7, CPNE1, JAML, NID2, VTN, KLKB1, DSC3, IGFBP1, PDCD1LG2, IL27RA, CXCL1, MAPKAPK5, ISG15, FGF2, IL18RAP, MRC1, PDGFA, NAPA, FGF1, ESM1, CD5L, TFF1, SEMA6A, PRDX5, RPS3A, MDH1, NTRK3, S100A7, UFC1, TGFBR2, SERPINA6, RPS27A, PPY, C6, ENO2, SLITRK5, GPC6, TNFRSF1B, CHRDL1, UFM1, HSD17B10, INHBA, SIRPA, BID, EFNA5, ERBB3, SERPINF2, HSPD1, NAMPT, STAT6, HDAC8, IL17RB, HEMK2, IL1R1, CRELD1, DCTPP1, PARK7, DCTN2, LRRTM1, ETHE1, ADCYAP1, EGFR, EPHA3, FABP5, TXNDC12, TNFRSF10D, MMP1, IL22RA2, GHRL, IDE, TK1, STAT3, SPOCK2, AIP, CTSB, PDXK, BCL2, NAAA, FAM107B, ICAM1, HINT1, IL13, COL8A1, ADAM9, AKR1A1, SSRP1, CDH6, MEPE, IL17RD, REG4, CXCL12, FOLH1, CFL1, CPE, RNF43, DNAJB1, CFI, SFRP1, TNFRSF4, SLAMF6, IL7, MAP2K3, IFNA7, TNFRSF13B, CSF1, MAP2K4, HP, NME2, SUMO3, PAK6, LGALS2, MIF, CTSV, TNFSF9, HGFAC, ADM, FGF19, CD63, CSRP3, BTK, BMPR2, LGALS9, SMAD3, GSTA3, IL1RAPL2, RSPO3, C2, FN1, NCR2, PPP3R1, VEGFC, PRLR, HSD17B1, IL19, EPOR, XPNPEP1, BCL6, NGF, GPNMB, ABL1, SMAD2, EFNB2, ECM1, PEX5, FCER2, CHST2, NOG, APOD, HSPA1A, ANGPT2, FSTL3, IL2RG, CD40LG, FGF17, PRTN3, PTEN, CST2, CXCL10, CRP, CLU, HRG, ROBO2, CA4, HK2, ACY1, IL2RA, PRKCG, TNFSF8, FCAR, PIAS4, EIF4H, NMT1, TPM4, FGF7, CHKB, GPI, EPHB6, SBDS, SCARB2, CBX5, RET, KLK11, NPPB, NRXN3, PPIB, MST1R, MMP14, IL18BP, GSTP1, CYCS, GP6, NEGR1, NTN4, TIMP3, ANGPT4, KEAP1, TG, ACVR1B, ACP5, SERPING1, ROBO3, PDGFRB, CDKN1B, PSPN, SEZ6L2, CAMKK1, CDH2, PRSS3, CCL5, CSK, GPD1, LEP, IL17A, UBE2L3, SCT, PCNA, BMPR1A, BGLAP, IL3RA, YWHAE, KYNU, CADM3, COTL1, RB1, CCL28, SERPINA4, KLRK1, PGK1, SPHK1, NTN1, HPX, CCL1, CD38, TPT1, BTC, ICAM2, NANOG, KIF23, NAGK, APP, TNFRSF14, ERBB2, CCL2, EIF5, GREM1, MMP2, IDS, GZMH, PIANP, DSG1, NCK1, CTSC, HJV, SECTM1, TNFRSF18, ACP1, PGLYRP1, DKK3, CTSA, ESD, CXCL16, CA6, IL16, PRDX1, LRRK2, CASP3, TBK1, ATP5PO, METAP1, TMPRSS15, UNC5C, RBM39, SLPI, CD163, DKKL1, MSR1, PTPN1, CKAP2, BCL2L1, CRLF2, LCN2, CD36, HIBADH, AKT2, INS, ECE1, CCL8, CNTFR, CD27, DIABLO, CCL22, DCN, TFF2, GOT1, OCIAD1, BRF1, TNNI3, EHMT2, RARRES2, STIP1, ADAMTS4, RPSA, MASP1, EFEMP1, MAPK8, CCL18, SLITRK1, BAD, CSF3, TAGLN2, UBE2N, CD59, CCN4, AHSG, ARTN, BCAM, IL4, ANK2, IFNL2, PTH, YWHAQ, WFIKKN1, CLC, PRL, BPI, PRSS1, STC1, ANGPT1, JAM2, DYNLL1, LRP1, RGMB, PDE1A, IL33R, TPI1, JUN, CCL13, AMH, NTF4, FAM3B, SEMA3A, CCL21, CCL23, CCL24, ACE2, CALR, TYK2, CCL27, IGF1R, CRTAM, CCL16, LILRB2, GDI2, FAM107A, BIRC5, ARSB, HMGB1, CADM1, PSMA1, UNC5D, PEBP1, ICOSLG, NSFL1C, IMPDH2, EDA, CXCL9, GDF9, CD200, CX3CL1, PGAM1, HSPA8, EPB41, ALCAM, PRKCQ, HAMP, SST, APOL1, CTSZ, FCGR3B, CNTN5, STK17B, LMAN2, STX1A, TNFRSF6B, GAS1, IGFBP2, ACAN, CCL3, FGFR1, MATN2, SERPINE1, H2AZ1, PDGFRA, CDON, LMNB1, FUT5, MFGE8, TNNI2, HIPK3, DSC2, FASLG, MDM2, PFDN5, EPO, FUT3, COL23A1, SPHK2, IL4R, TEC, GDF2, CD48, ALDOA, IL1RAP, PPIF, ANGPTL3, LCMT1, DPT, RTN4R, SIGLEC6, TGFB1, S100A9, F10, CSNK2A1, SHBG, TGFBI, SOD1, AK1, FRZB, TNFSF14, ARSA, MRC2, PRKACA, EPHA10, RELT, OPCML, EPHA5, CD244, C3, CA3, CAST, KLK13, KPNB1, DDC, PDE7A, CDH1, ADAMTS15, TNFRSF12A, PRDX6, CSF2, CD274, ADAMTS13, DAPK2, SMPDL3A, RAC1, FYN, PLXNC1, MAP2K2, BCL2L2, PLA2G1B, LTA4H, TNFRSF9, CA10, TNF, LDLR, IL1A, CCL3L1, CXCL5, S100A12, LTF, TLR4, PTN, NTRK1, SET, MMP7, ELANE, PRSS22, MAPKAPK2, CLEC1B, BGN, ACVRL1, IL36B, WNK3, MYC, KLK3, NLGN4X, PDE2A, CLEC11A, PPID, PKM, FCGR2A, ALB, IL23R, FST, PROK1, SYNCRIP, LAG3, TPSB2, IDUA, ADGRG5, PRKCB, KLK12, LGALS8, SFN, SLC25A18, SERPINA7, LCORL, PGF, IFNL1, ASGR1, IL34, FAS, THBS4, SPARCL1, LEPR, MMP10, MDK, TNNT2, SEMA6B, CRISP3, CDH3, PAK3, COL18A1, PROC, TYRO3, MMP12, GFRA2, SPON1, PLCG1, HNRNPA2B1, IL6ST, RSPO4, CMA1, JAK2, ULBP1, CNTN4, CCL4L1, AIMP1, IL18R1, MYBPC1, CCDC80, TIE1, RETN, CCL19, IBSP, SKP1, IL1B, IL22RA1, LBP, MAPKAPK3, LDHB, FSTL1, SOST, CD55, PES1, IGF1, KRAS, TFF3, PSMA2, PPBP, THBS1, AMN, MMEL1, PDE4D, SPTAN1, MSLN, AURKB, NRG1, CD93, CST3, IL5RA, PIGR, KIR2DL4, PRKCI, PTGS2, ANXA6, BMPER, APOB, SELP, FGF9, NTRK2, NCAM1, CFC1, FLRT3, PLA2G2A, TPM1, LTBR, CMPK1, STAB2, ULBP3, TFPI, CTLA4, IGFBP4, EPHA2, HS6ST1, TIMP1, OLR1, IL6R, SHC1, TNFRSF10A, CST1, CHI3L1, CCL20, AMIGO2, GH1, TNFRSF10B, SERPINA3, CCN6, H2AC25, CTSH, MAP2K1, MICB, CLIC1, YWHAZ, CLEC4M, CST5, PTHLH, CAT, SNAP25, TNFRSF8, PSME3, PPA1, PSME1, TLR2, IRF1, IL9, GFRA1, KIT, MIA, S100A6, CCL7, RAD51, EIF4A3, MMP9, GCKR, DYRK3, VEGFD, RPS6KA5, FGF23, HDGFL2, ADIPOQ, PLAU, ADSL, FABP1, IFNGR2, IL20RA, POR, CEBPB, AGER, MB, ANXA1, NID1, HMGN1, IFNA2, STUB1, AGRP, CHL1, IGF2R, IL22, PSMD7, CA1, FLRT1, IL17B, CFH, SH2D1A, IL17F, EGF, CRYZL1, VIP, ICAM3, EPS15L1, CD47, S100A4, HK1, PDGFC, IFNGR1, FGF20, BCAN, CTSF, CA13, INSR, UBE2G2, ICAM5, LYVE1, CD33, MATK, SFTPD, LIFR, CNTF, DDR1, HAVCR2, HSP90AB1, VWF, HPGD, TBP, LYZ, TNFRSF19, PLAT, FGFR4, CD83, ANXA2, CASP10, ARPP19, LAYN, TNC, NR1D1, CCL15, ULBP2, EPHB2, CDC42BPB, APOM, FLT4, PTK6, CXCL6, SERPINF1, BMP1, FGR, FCGR2B, MST1, ANP32B, NRG4, ENTPD3, ITIH4, CA2, TIMP2, PDPK1, MAPK11, PI3, DLL1, NRP1, FGF6, CD300C, GPC5, DSCAM, PYY, GCG, CRIPTO, MMP8, ISLR2, MFRP, CNTN1, SERPIND1, CTSG, THBS2, PCSK9, STK16, PIK3CG, NUDCD3, CD70, GRB2, NRXN1, KLK4, IFNB1, F3, EFNB3, PRKCA, C7, ERAP1, EPHB4, C5, LRP8, FGF16, NPPA, CKB, CLEC7A, ROR1, ARG1, NME1, GNLY, NXPH1, CD226, AREG, MBL2, KLK14, STAT1, ANG, VCAM1, EDA2R, KLK6, DBNL, CXCL8, FCN2, PRSS2, MPL, JAG1, CD177, IL10RB, CYP3A4, CAMK2A, RNASEH1, LGALS3, WIF1, IL6, EDAR, TNFRSF21, IL25, FAM3D, SHH, IL17RA, HHLA2, PECAM1, SIGLEC9, IFNAR1, RPS3, EPHA1, ZNRF3, MMP3, KAT6A, APOA1, OLFM4, BMP7, IL1RN, FGG, SOD2, PTK2, MICA, PDE3A, C1R, NCR3, P4HB, LY9, F9, POMC, VSIR, RXFP1, IFNA10, CNDP2, TNFAIP6, DKK1, MSN, PLAUR, PLA2G2E, LY86, EFNA4, PON1, TPM2, CHST15, CASP2, EIF4EBP2, SIGLEC1, OAS1, COLEC12, MUC1, IL10RA, GDF5, GZMA, IL3, PA2G4, SPINT1, THPO, PPIE, FTCD, CFHR5, ANXA5, SELE, PRKCD, CA9, TGFB3, IL17D, CTSE, BCL2A1, PGD, TNFSF12, CHGA, NOTCH3, ERBB4, GPT, CA7, CHEK1, RAN, NCR1, KIRREL3, GRP, CAPG, LPO, C9, H2BC21, FCN1, MAPK12, EEF1B2, TACSTD2, PDXP, TNFSF18, IL36A, LRIG3, IMPDH1, IGFBP6, CHST6, MAPK14, BST1, SERPINA5, BOC, FAP, KLK5, PIM1, MPO, IL2, SERPINA1, SIGLEC14, EFNA2, FGF4, APCS, AGT, GDF11, IFNG, XCL1, AIF1, F2, PDK1, ASAH2, LGMN, GFRA3, CRK, LUM, GSN, KDR, TNFRSF1A, CPB2, AFP, CD22, LRRTM3, L1CAM, SORCS2, PCSK7, PDGFB, CNDP1, TNFSF4, SCARF1, GDNF, AKR7A2, USP25, C1QBP, LSAMP, ESR1, SERPINC1, IL17RC, TNFSF13B, FCRL3, WFIKKN2, NR3C1, LRPAP1, FABP3, CCL11, MCL1, HTRA2, TGM3, POSTN, LYN, FER, KIR3DS1, RPS6KA3, PF4, ZAP70, HBEGF, FGFR2, TNFSF11, CCNB1, PAK5, VAV1, ERP29, DUSP3, HAAO, PLA2G7, RBP4, IGFBP5, CDNF, CHEK2, REG1A, SEMA5A, RSPO2, REN, LCK, KNG1, TGFBR3, LTBP4, GRK2, LGALS3BP, SOD3, TNFRSF17, BCAR3, CTSD, CFP, IL7R, FGF8, TNFRSF11B, GPC2, IL12RB2, VEGFA, IL11, RGMA, SIGLEC7, ABL2, SGTA, CD86, SLAMF7, KLK8, PRKCZ, ENTPD5, EREG, MET, IL5, IL13RA1, SPARC, EIF5A, TSLP, ING1, ANGPTL4, TNFSF15, HCK, DDX19B, CNTN2, UBE2I, PROS1, MAPK13, GZMB, HAT1, PTPN11, CAMK2B, PPIA, FLT3, JAM3, SCGB2A1, CAMK2D, LRP1B, CDH12, HSPB1, CDC37, IL12RB1, OSM, YES1, COLEC11, DHH, SNCA, CKM, DLL4, JAG2, PTPN2, FGF12, HIF1A, CCN2, KREMEN2, MBD4, CST7, CAMK1, F11, HMOX2, MATN3, COMMD7, PLXNB2, HGF, RAC3, LYPD3, H1-2, GRAP2, KLK7, IL24, CD207, CD200R1, KRT18, UBB, ATP5F1B, SPINT2, XRCC6, A2M, NRCAM, GHR, GPC3, KIR3DL2, LGALS4, CSF1R, ADAM12, BIRC3, SAA1, HAPLN1, RASA1, APOE, MSTN, CST6, ESAM, LGALS7, MMP13, TPSG1, CDH5, UCHL1, HMGCR, TGFB2, METAP2, CD209, TEK, SMOC1, VTA1, IL20, MMP16, KLRF1, BMP6, ADGRE2, ICOS, CDH15, PTPN6, IL37, FCN3, OMD, ARID3A, BDNF, MAPT, B2M, ENO1, TF, TKT, TYMS, GNS, MMP17, TOP1, MAPK9, AZU1, TNFRSF13C, FGF5, CXCL13, BSG, PLK1, SEMA3E, GAPDH, FLRT2, PAFAH1B2, EIF4G2, CHIT1, MAPK3, AURKA, CCL25, NACA, AFM, SPOCK1, CXCL11, LTA, MED1, H3C1, PAPPA, PDIA3, PLA2G5, AGR2, ADAMTS5, PRSS27, F5, SPP1, KPNA2, BIRC7, CFB, CD109, IGFBP7, UBC, ENPP7, YWHAB, NTF3, GFAP
